Paper: PMC11748251
Gene lists read by software from the paper's tables and supplementary files (Rummagene). Names were converted to human gene symbols, whatever the organism studied; row order is not kept.

Column: 13062_2025_601_MOESM2_ESM.docx-0-Gene
Genes (61): ADPGK AKT1 ALDOA ALDOB ALDOC BPGM BSG ENO1 ENO2 ENO3 FBP1 FBP2 FOXK1 FOXK2 G6PC1 G6PD GAPDH GAPDHS GCK GPI HIF1A HK1 HK2 HK3 INS ISCU LDHA LDHB LDHC MPC1 MTOR MYC PC PCK1 PDHA1 PDK1 PFKFB2 PFKFB3 PFKFB4 PFKL PFKM PFKP PGAM1 PGAM2 PGK1 PGK2 PKLR PKM PPARG PRKAA1 PRKAA2 RRAD SIRT6 SLC16A1 SLC2A1 SLC2A3 SLC2A4 TIGAR TP53 TPI1 TPP2

Column: 13062_2025_601_MOESM4_ESM.pdf-0-TP53_PKLR
Genes (6): ALDOB FBP1 HIF1A MPC1 PC PFKP
